Source: Rummagene, which extracts columns of genes from supplementary tables. Genes are given as human symbols even where the study used another organism, and not in the table's order.

Genes (105): AAAS, AARS2, ACADM, ACTB, AGA, AHDC1, ARID1B, ARX, ASH1L, ATP2A2, ATP6V1A, ATP7A, AUTS2, BBS1, BRAF, CACNA1A, CHD2, CHD7, CLN3, CPS1, CRADD, CREBBP, CTC1, CTNNB1, DCX, DDX3X, DIAPH1, DMD, DNMT3A, DYNC1H1, EHMT1, EP300, FGFR3, FLNA, FOXG1, FOXP1, GABRG2, GBA1, GLDC, GNAS, GNPTAB, HNRNPK, IDS, IQSEC2, KANSL1, KAT6A, KAT6B, KIF1A, KMT2A, L1CAM, MAP1B, MECP2, MED12, MEF2C, MTOR, MTRFR, NACC1, NBEA, NEXMIF, NF1, NFIX, NIPBL, NR2F1, NSD1, OAT, PACS1, PCDH19, PDE10A, PDHA1, PHF8, POMGNT1, PPT1, PRRT2, PTEN, PTPN11, RAI1, SCN1A, SCN2A, SCN8A, SETD5, SIN3A, SLC12A5, SLC16A2, SLC17A5, SMAD4, SMARCA4, SNAP29, SOX5, SPAST, SRCAP, SUCLA2, TCF20, TCF4, TSC1, TUBA1A, TUBB, TWNK, UBA5, USP7, VPS13B, ZBTB18, ZEB2, ZMYM2, ZNF292, ZNHIT3
Column: DMCN-68-1601-s004.xlsx-Likely_causative_variants-Pathogenic_or_likely_pathogenic_gene_variants_detected_by_NGS_methods_Sanger_sequencing_or_MLPA_analysis

Genes (21): CACNA1G, DHX30, DMD, DYRK1A, EXOSC3, GRIN1, HNRNPK, MED12, PLCH2, PRODH, SATB2, SCN9A, SMPD4, TAF1, TAF1C, TM4SF20, TNRC6B, TRRAP, TUBB3, WDFY3, WDR4
Column: DMCN-68-1601-s004.xlsx-VUS_variants-Variants_of_unknown_significance_detected_by_NGS_methods_or_Sanger_sequencing

Genes (19): AAAS, AGA, BBS1, CLN3, CRADD, CTC1, DIAPH1, GLDC, GNPTAB, MTRFR, OAT, POMGNT1, PPT1, PRRT2, SLC17A5, SUCLA2, TWNK, VPS13B, ZNHIT3
Column: DMCN-68-1601-s003.docx-0-Gene

Paper: PMC13649302
